Paper: PMC9822106 (part 167 of 178)
Source: Rummagene, which extracts columns of genes from supplementary tables. Genes are given as human symbols even where the study used another organism, and not in the table's order.

Column: pcbi.1010761.s009.xlsx-Fib_GEMs-V4483
Genes (18): HEMK1, LDLR, CEP250, ETV2, SAMD4A, C3, MZB1, ACAD8, LAG3, AGK, HDAC7, PLOD2, HK2, CLDN11, ACSL6, TBC1D4, SLC16A6, ETV1

Column: pcbi.1010761.s009.xlsx-Fib_GEMs-V4484
Genes (17): CDH13, PLA2G6, ZNF626, APOM, MLLT11, MMD, MICB, ZFP30, GCLM, PTER, STAT2, ALG13, KLF5, CUL4B, ZNF28, UBLCP1, DDX3Y

Column: pcbi.1010761.s009.xlsx-Fib_GEMs-V4485
Genes (17): TRAPPC9, ZNF276, CD5, LAMC1, CBR4, ZNF844, ZBTB4, IFNG, TRMT6, KLHDC7B, LGALS3BP, NFYA, PRKACB, SP4, MTFP1, SORD, VWF

Column: pcbi.1010761.s009.xlsx-Fib_GEMs-V4486
Genes (19): SNAP47, SCO2, GZMB, MTFP1, KLK5, IL7R, FIZ1, RAD51B, HHAT, MYC, HMBOX1, PLAU, KLHL9, NAB1, TMLHE, MRPL1, AGAP9, GALT, ANKRD35

Column: pcbi.1010761.s009.xlsx-Fib_GEMs-V4487
Genes (17): DUSP5, PRDX1, OSCAR, TMEM140, SMKR1, CEACAM1, KDM4C, GRAMD1B, ARMH3, LSR, NBN, KYNU, TBC1D5, ZNFX1, ZKSCAN3, SIRPA, CPLX1

Column: pcbi.1010761.s009.xlsx-Fib_GEMs-V4488
Genes (18): ZNF624, ZNF91, DIABLO, USP9Y, CEMIP, ZBED4, ARRB1, CRISPLD2, SLC16A11, PDE4D, CLASP1, SFXN5, IL23A, SCG5, S100A7, POM121C, MSL2, GTPBP2

Column: pcbi.1010761.s009.xlsx-Fib_GEMs-V4489
Genes (17): HNRNPLL, MCM9, TTL, NAIP, CHI3L2, EVI5L, ME2, PPP1R21, TMEM181, TUBGCP4, ATG2B, NLRX1, RASGEF1B, CHD1L, MSH3, RBP1, VPS9D1

Column: pcbi.1010761.s009.xlsx-Fib_GEMs-V4490
Genes (17): MSH3, KICS2, DNAJC5, BBS9, MIB1, ZNF83, CRTC2, CPQ, PCDH17, RGS14, LTB, MMP19, ARID3A, HOXB2, ZNF419, ARAP1, TRAK2

Column: pcbi.1010761.s009.xlsx-Fib_GEMs-V4491
Genes (16): D2HGDH, SLC2A6, FGD2, KANSL1, ARHGAP17, ZC3H7A, PRR12, NNT, CDK6, CCL4, EIF5AL1, SMAGP, SLC16A11, IL1R1, ZNF134, TSLIG3B

Column: pcbi.1010761.s009.xlsx-Fib_GEMs-V4492
Genes (16): ALOX5AP, YY1AP1, RABGEF1, TSPAN4, MCRIP2, STXBP2, CREBBP, KLF7, TOP3B, FBXO41, BLM, TAF1C, CD3G, TNKS, SLC30A1, TAF4

Column: pcbi.1010761.s009.xlsx-Fib_GEMs-V4493
Genes (19): CHIC1, CYBB, PIM2, HSD11B1, TMEM62, ADGRG1, NMT2, CD300C, CCNYL1, PPP1R12C, PIP4P2, ADA2, SLC6A6, RGS16, RAB39B, GSPT2, ODAD3, ZNF699, G2E3

Column: pcbi.1010761.s009.xlsx-Fib_GEMs-V4494
Genes (17): PPP2R5A, PTPN22, ELMO2, DUSP10, SP1, LYSMD3, PRXL2A, CPNE8, RAB30, ADCY4, TUBB6, GNLY, PRRC2B, CEP126, ATP8A1, HVCN1, NAIP

Column: pcbi.1010761.s009.xlsx-Fib_GEMs-V4495
Genes (16): CD300E, TAOK2, SETX, C12orf60, MTMR4, RRAGB, ELMOD3, MTERF2, EDNRB, CDK13, FOXN2, DMTF1, RNF111, LAMB1, RNF130, UBLCP1

Column: pcbi.1010761.s009.xlsx-Fib_GEMs-V4496
Genes (18): ZNF91, MAST3, CTSV, VPS52, PGBD2, STYX, ATXN7, CASP10, TRMT10B, AP4B1, NPPC, RARRES2, ZNF792, PDCD1, PARP10, C21orf91, NBPF11, CYB5R1

Column: pcbi.1010761.s009.xlsx-Fib_GEMs-V4497
Genes (18): FRY, COL6A3, SIMC1, AFTPH, ACTG2, ICA1L, CDKN2AIP, CAVIN1, GSK3B, SGSM2, ZNF577, ZNF407, FBXO42, TGFBI, DSG3, COG1, HOXB3, RUBCNL

Column: pcbi.1010761.s009.xlsx-Fib_GEMs-V4498
Genes (17): LATS1, CAAP1, PAXIP1, ICE2, EXD3, EXOC2, PTPN9, BEX5, ADAMTS2, SLC10A7, PPP2R2B, RFWD3, TUT7, VILL, VAV1, ENG, PLB1

Column: pcbi.1010761.s009.xlsx-Fib_GEMs-V4499
Genes (17): NCDN, DYRK2, TRAPPC9, CALCRL, DCP1B, MAP3K11, TRAPPC14, ZNRF2, NFKBIB, GPR155, ARHGAP11B, TMCC3, MAP3K12, ELL, ETV1, SIK3, PHKG1

Column: pcbi.1010761.s009.xlsx-Fib_GEMs-V4500
Genes (19): GMPR, PUS10, SLC10A7, HIF1AN, ZBTB35, NR2F2, ZNF417, DNAJC5, PYROXD2, UGGT1, ARMH3, BRD9, OMA1, PELI1, ZNF75D, BCAS4, MEF2D, PMCH, MARF1

Column: pcbi.1010761.s009.xlsx-Fib_GEMs-V4501
Genes (17): DPYD, WHAMM, POLH, ZRSR2, NTHL1, ZEB1, MAP2K4, KHDC4, TPK1, FEM1B, LYAR, FTH1, ALPK1, ICAM1, EFEMP1, GPR162, ZNF7

Column: pcbi.1010761.s009.xlsx-Fib_GEMs-V4502
Genes (15): CALCOCO1, TNXB, RBM41, H2BC11, TSPAN7, E2F3, NRAS, CHFR, KDM4C, CSTF2T, AGL, HSPA2, SECTM1, NPIPB5, STXBP4

Column: pcbi.1010761.s009.xlsx-Fib_GEMs-V4503
Genes (16): PRDM8, CPQ, TUBA1C, GTF3C1, MSL2, ZNF524, SLC16A11, NEK9, YBEY, FBXL17, UGDH, SRGN, PHLDA2, MTG1, KAT6B, APLN

Column: pcbi.1010761.s009.xlsx-Fib_GEMs-V4504
Genes (16): WNT10A, LRCH3, NXPH4, ZDHHC1, ENGASE, ADGRL4, USP38, RARA, DCAF15, ACER3, CCPG1, CNST, N4BP1, CENPF, TYW5, ZNF680

Column: pcbi.1010761.s009.xlsx-Fib_GEMs-V4505
Genes (16): ITCH, GRN, PLCG2, WARS1, ERCC5, KLF5, ENG, ERMP1, ZBTB21, CBX4, TRMO, STRN4, NOTCH2, CCDC146, F8A3, CCDC71L

Column: pcbi.1010761.s009.xlsx-Fib_GEMs-V4506
Genes (15): CABIN1, CES2, ACKR3, PLXDC1, GZMA, MED23, AQR, SAA1, ITK, ATG16L2, ATG16L1, MFAP4, AMMECR1, EAF1, MEOX1

Column: pcbi.1010761.s009.xlsx-Fib_GEMs-V4507
Genes (16): MPP7, FRMD3, DCAF8, BRCC3, CDH11, LRRC37A2, PTGDS, INTS15, F8A1, SLC35E2B, SNRK, ALPK1, UTY, HILPDA, ZFX, CLEC12A

Column: pcbi.1010761.s009.xlsx-Fib_GEMs-V4508
Genes (17): SMAD7, KMT2D, BKGD, TOP2B, RHBDD1, KIF21A, APOD, AXIN1, SERPINE2, PLCL1, SRGAP2, MFHAS1, RPP21, OLIG1, PPTC7, RORA, PHACTR4

Column: pcbi.1010761.s009.xlsx-Fib_GEMs-V4509
Genes (16): FRMD3, TSPAN32, ARL5B, CRTC1, ARSG, UBE3D, RBM34, CRY1, MAP3K10, ZC3H4, SC5D, SEC24C, EME2, USP24, TRAPPC9, TUBA1C

Column: pcbi.1010761.s009.xlsx-Fib_GEMs-V4510
Genes (17): FRMD8, RPP21, ZNF333, KLF12, ATG2A, ZNF383, MAP1LC3B2, CDH23, ZNF493, ELMO2, SRGAP2, P4HA1, FAM24B, COL5A3, KBTBD7, VMO1, IL13RA1

Column: pcbi.1010761.s009.xlsx-Fib_GEMs-V4511
Genes (18): SOCS3, CSNK1G3, KIF21B, SLK, PIK3R5, RNFT1, KCNMB3, PAK1, MBD6, GNAQ, ZNF445, CCDC184, C3, ZNF675, NSG1, PRMT7, STAG3, RBKS

Column: pcbi.1010761.s009.xlsx-Fib_GEMs-V4512
Genes (18): TMEM200A, LCAT, ZNF654, ZNF385A, ITGA2, BCDIN3D, WDR7, MDC1, SSBP2, RAB33B, EMP2, CLCN6, NEDD1, FHOD1, WDR37, RFWD3, TBC1D5, FUOM

Column: pcbi.1010761.s009.xlsx-Fib_GEMs-V4513
Genes (19): ARHGAP24, TBX1, ASPSCR1, CD80, LDLRAP1, ARMC2, TNFSF4, MAP4K2, DMXL2, ZNF217, TAF3, KCNQ1, MARK2, ZNF592, SLC22A15, DENND1A, C5orf22, ZNRF2, DNAAF2

Column: pcbi.1010761.s009.xlsx-Fib_GEMs-V4514
Genes (16): MCM7, RRAGB, PEX26, KLK10, MME, GNGT2, CLDN4, COL17A1, ZNF605, MXRA5, ZNF493, NBPF15, VPS33B, CREB3L2, DHX30, LRRN3

Column: pcbi.1010761.s009.xlsx-Fib_GEMs-V4515
Genes (14): CEP295, TVP23C, MRPS31, CHUK, LAMC1, ERMAP, MCTP2, OPA1, MON1B, MGST1, FOXO4, RP2, PI3, SLC12A6

Column: pcbi.1010761.s009.xlsx-Fib_GEMs-V4516
Genes (17): DOCK9, MTERF1, DYSF, USF3, RETREG1, KDM1B, SUMO4, GABBR1, SLC35E2B, RPAP1, ADAP1, TNNT1, SERPINB9, MASP1, SGIP1, BTAF1, ATG7

Column: pcbi.1010761.s009.xlsx-Fib_GEMs-V4517
Genes (18): PDE7B, DPP4, ZNF18, ZNF628, MAN1C1, TRPS1, ERCC6L2, OGT, SEC24A, TMEM131, FBXO11, HELQ, SDCBP2, CLIC3, CDK5R1, TCAF2, FUT8, ZNF518A

Column: pcbi.1010761.s009.xlsx-Fib_GEMs-V4518
Genes (17): PER1, VMO1, TDO2, PIK3CD, RIMKLB, TRAK2, FNDC1, DZIP3, MAN2A2, TMEM267, GSK3B, APCDD1, CKM, MTHFR, ZNF518A, AXL, SAMSN1

Column: pcbi.1010761.s009.xlsx-Fib_GEMs-V4519
Genes (18): ZNF527, HMGCS1, XPO7, CDH13, ZNF507, MMEL1, COL12A1, NADSYN1, BTLA, PLCXD1, ATXN7L3B, FAP, INPP5F, BRF1, ITIH5, IL33, ZNF561, YJEFN3

Column: pcbi.1010761.s009.xlsx-Fib_GEMs-V4520
Genes (17): ELF4, ALS2, ZBTB25, SUMO4, CMTR2, TLK1, DNAAF2, PIK3C2B, SEC24B, ZDHHC7, EGR2, ZMYM6, AHNAK2, FILIP1L, C9orf72, HEG1, LPCAT4

Column: pcbi.1010761.s009.xlsx-Fib_GEMs-V4521
Genes (16): PANK3, SPRR3, CLEC14A, RAD51B, HSDL1, ROBO4, PRPS1, RASA3, ZNF880, BIRC3, PLEKHH2, PPIL2, MMGT1, REM2, ST3GAL2, WDFY1

Column: pcbi.1010761.s009.xlsx-Fib_GEMs-V4522
Genes (18): KLK10, APOBEC3F, PIK3R1, SLC39A10, ZNF516, ZNF324, RNGTT, PAGE2, ACAD8, TOP3A, RAMP2, ABLIM1, PHLPP2, ACSM3, LGALS8, THRA, C2CD3, KIAA0825

Column: pcbi.1010761.s009.xlsx-Fib_GEMs-V4523
Genes (17): PDZD4, FASLG, FAM228B, COL11A1, CCDC7, KCTD12, PDZD8, PRXL2A, COL6A3, CCR10, MNT, LEF1, STRADA, NCALD, ACCS, STS, NEU1

Column: pcbi.1010761.s009.xlsx-Fib_GEMs-V4524
Genes (16): PSMA6, AMPD2, RAB30, VCPKMT, ST8SIA4, GRHL1, DHX58, HAS2, GDF10, COL4A1, ZNF652, TRIM46, CCDC18, DOCK9, RALGAPB, PARP6

Column: pcbi.1010761.s009.xlsx-Fib_GEMs-V4525
Genes (18): GNG2, ANKRD36C, CLK2, FKBP15, TAF8, CCL20, GCLC, IER3, H4C3, MYL11, MGP, DHX40, BAG3, AXL, SERPING1, ZNF688, H1-4, PPIL2

Column: pcbi.1010761.s009.xlsx-Fib_GEMs-V4526
Genes (17): PIGM, MSL1, G2E3, LMCD1, UBXN2A, KRT5, PTN, IL33, FBXO31, H4C5, ITM2C, KIAA0513, MTRFR, NSUN5, SH2D3C, GALT, SETD2

Column: pcbi.1010761.s009.xlsx-Fib_GEMs-V4527
Genes (17): MINDY1, ZFC3H1, CEP170, CALHM6, WDR37, ZNF780A, FOXK1, CDH23, CA11, SPIN2B, FICD, ZNF778, STK32C, TENT5C, PCGF3, RGS1, RFX5

Column: pcbi.1010761.s009.xlsx-Fib_GEMs-V4528
Genes (17): PSTPIP2, PDZD8, ZNF557, STX17, TRAF3, SYNGAP1, MTUS1, GPX2, PPP6R2, ACSS1, FHIP1B, FOS, KIAA1328, CACNA2D4, AFTPH, ECM1, LRRC7

Column: pcbi.1010761.s009.xlsx-Fib_GEMs-V4529
Genes (15): CCDC126, ANKDD1A, DISC1, RFLNB, ENTPD4, ZFAT, FAR2, ABHD18, TOGARAM1, CHD3, UBQLN2, CDK11B, ZNF550, DHX34, RMDN2

Column: pcbi.1010761.s009.xlsx-Fib_GEMs-V4530
Genes (17): FAM76B, CEP78, COL4A2, CCDC191, NAALADL1, MXRA5, EPHX2, EMILIN2, WARS1, CCNG2, CTDP1, GXYLT1, TFCP2, TIA1, PTBP2, FBN1, GSK3B

Column: pcbi.1010761.s009.xlsx-Fib_GEMs-V4531
Genes (15): HSD11B1, CTBP1, SLFN11, SUPT6H, RHEX, FAM162B, B3GALT4, SERPINB5, TMEM158, PRMT2IP, ARRDC4, GAPDH, NUP107, IFI27, RNF168

Column: pcbi.1010761.s009.xlsx-Fib_GEMs-V4532
Genes (17): SERTAD2, SULT1B1, RNGTT, XPO7, ARHGEF3, CPSF2, KRIT1, BASP1, ZFPM1, MADD, MITF, PLCB1, FAM76A, PGD, LCORL, WHRN, ZNHIT6

Column: pcbi.1010761.s009.xlsx-Fib_GEMs-V4533
Genes (16): COMP, PTGER4, ITGB8, MAPK14, ZNF277, TINAGL1, ANKRD49, SARDH, POC1B, TMEM86B, ASPHD2, WDR73, POU5F2, SLX1A, NSG1, LTO1

Column: pcbi.1010761.s009.xlsx-Fib_GEMs-V4534
Genes (17): PHLPP2, ZBTB24, SNRK, SPRTN, ZNF552, C6orf136, ZSCAN5A, ECM1, FABP3, NR2F2, VWA1, USP32, GSPT2, UBE2Q1, ITPR1, HELB, ABCB7

Column: pcbi.1010761.s009.xlsx-Fib_GEMs-V4535
Genes (17): PLEKHA2, ANKRA2, MCPH1, PAQR3, CLDN7, TTC13, TGFA, ZNF677, MARCKS, NLRX1, HEXD, SEMA3A, TMEM41B, CCL11, NR2C1, LYST, NUP98

Column: pcbi.1010761.s009.xlsx-Fib_GEMs-V4536
Genes (16): SBSN, SLF1, GPM6B, TRMT6, BAHD1, CAMK4, SETDB2, KIAA2013, PLAU, PHC3, BICD1, ZNF677, RASSF4, JAZF1, CACUL1, ZNF703

Column: pcbi.1010761.s009.xlsx-Fib_GEMs-V4537
Genes (17): EID2B, SLC17A5, FABP4, AUTS2, AREG, RHOB, ZNF875, APOC1, ZEB1, CFP, ZNF747, ASAH1, PLEKHB1, VPS41, ZNF451, ZNF675, GPR137B

Column: pcbi.1010761.s009.xlsx-Fib_GEMs-V4538
Genes (18): SETD6, SP4, PHF7, FAM228B, PMCH, NLRC5, TBC1D20, KRT6C, SERPINE1, MICAL1, TNC, TRRAP, SYNPO2, APOBEC3F, MBD6, HSD11B1, ZNF222, IDO1

Column: pcbi.1010761.s009.xlsx-Fib_GEMs-V4539
Genes (16): KANSL1, CD68, PMS1, NCK2, RHOU, EEF1G, PM20D2, EFNA5, ODAD3, C11orf21, CENATAC, LYSMD3, ZNF800, KIAA2013, B3GNT7, GPR146

Column: pcbi.1010761.s009.xlsx-Fib_GEMs-V4540
Genes (19): TTC38, TTLL3, ADAM19, CAV2, MAFF, H2AX, LETMD1, PIK3CD, RNF19B, MCOLN1, ARHGAP26, AP3M1, AMFR, KIF2A, ATXN7L1, GALC, BTN2A1, BLOC1S3, DUOX2

Column: pcbi.1010761.s009.xlsx-Fib_GEMs-V4541
Genes (16): NAP1L2, TNFRSF10D, FOSL2, C3orf38, ENC1, TMEM260, ZMYM3, RPS6KA3, ERCC5, C15orf40, SLC2A3, SLCO2A1, ZNF561, KDM3A, EMSY, MAP4K2

Column: pcbi.1010761.s009.xlsx-Fib_GEMs-V4542
Genes (17): ATE1, KANSL1, CLEC11A, MLLT11, ZNF747, DOP1A, TBK1, CTSK, FANCA, ABHD14A, LRRC37A2, TRAPPC10, ZNF564, RCN3, MMP19, SERTAD3, SLC33A1

Column: pcbi.1010761.s009.xlsx-Fib_GEMs-V4543
Genes (17): RGS2, CDK19, ULK4, VPS37B, L1TD1, CCN5, RPS6KA4, CRIP2, GDF11, TLK1, FGFBP2, PPIF, UTY, CERT1, CHI3L1, ZCCHC24, TAF8

Column: pcbi.1010761.s009.xlsx-Fib_GEMs-V4544
Genes (17): PDGFRB, CRABP1, UTS2, KRT19, MT1G, RABL2A, CNNM2, GOLGA7B, SOX18, UBXN2B, ATP7A, SNAI1, NIPAL3, MAML2, BEST1, GAB1, SLC16A7

Column: pcbi.1010761.s009.xlsx-Fib_GEMs-V4545
Genes (17): KLHL12, TGFB3, OSBPL5, GALNT1, HIPK1, LPL, ZNF7, KBTBD7, MATN3, SENP3, RENBP, CDYL2, NIN, SGK1, TMEM260, ATP1B1, BOLA2B

Column: pcbi.1010761.s009.xlsx-Fib_GEMs-V4546
Genes (18): GHRL, ZNF844, TRMT10B, CCL4, ATP8B4, UNC119, ZDHHC7, ZC3H4, LMTK2, GATAD2B, F8, ZNF546, DYRK1B, ZNF382, LMBRD2, RBM47, GJB2, DCTN4

Column: pcbi.1010761.s009.xlsx-Fib_GEMs-V4547
Genes (17): RNF214, MEST, TMCO6, ACKR1, PARP4, SLC38A7, TACSTD2, CD300LB, HSPA2, USP18, TC2N, SLC16A13, DEPDC5, CAPN3, FANK1, MARK2, PRDX1

Column: pcbi.1010761.s009.xlsx-Fib_GEMs-V4548
Genes (17): CLDN11, STIM2, PRDX1, TXNDC16, NPIPA1, ZNF141, GOLGA8Q, STK39, CCDC71L, RFX2, CPA5, SLC17A5, FAXDC2, ZNF362, MPP1, GK, ITGB2

Column: pcbi.1010761.s009.xlsx-Fib_GEMs-V4549
Genes (15): NUDT17, ZSWIM6, CKAP2, CYP27A1, ZDHHC20, IGSF8, GAPVD1, POLR1F, NCOA3, MIIP, ASB1, AP3M1, ZBTB10, ZNF507, RAB2B

Column: pcbi.1010761.s009.xlsx-Fib_GEMs-V4550
Genes (18): IRAK1, FBXO33, VCPIP1, ARPIN, AGL, LYN, MYCL, WDFY1, C2orf42, XRRA1, OTUD7A, SENP7, ZNF484, TMEM91, CALML3, CEP290, BCAT1, HYCC1

Column: pcbi.1010761.s009.xlsx-Fib_GEMs-V4551
Genes (18): RORA, SNX20, TRMT13, SLN, RABGEF1, HELLS, ARL8A, FMO4, JAZF1, ATXN2L, LIF, FOXO1, ABCC1, STXBP5, PCDH9, OSBPL10, CEP78, IRF8

Column: pcbi.1010761.s009.xlsx-Fib_GEMs-V4552
Genes (18): GALNT7, STXBP5, MTG1, SFR1, ZSWIM8, BICRAL, FCGR1A, KIAA1328, STAT4, METTL18, COL11A1, RALGAPB, ZNF7, VPS8, ADRB2, PCBP3, TTC21B, MAN2B2

Column: pcbi.1010761.s009.xlsx-Fib_GEMs-V4553
Genes (18): FANCA, KRABD5, RBM48, CIART, ST6GAL1, ATG13, PROB1, SAT1, MMAA, CDK10, BLTP1, IVL, BRAF, LIMA1, FOXO4, SETD4, ALOX5AP, LETM2

Column: pcbi.1010761.s009.xlsx-Fib_GEMs-V4554
Genes (18): WWC3, WDR27, ZNF689, PDLIM1, FAM193A, ZSWIM6, KLF4, ZFP30, TUBGCP5, C12orf75, ZCCHC2, REC8, SNAI1, CEP85L, PPP2R2B, TSPAN7, GGA2, XPA

Column: pcbi.1010761.s009.xlsx-Fib_GEMs-V4555
Genes (18): ZNF383, RASSF7, PATJ, FCMR, LRRC14, ZNF169, TAPBPL, PDLIM4, GZF1, ACTN1, CRYAB, TRAFD1, AK5, HOXD8, PILRA, TRIM39, RREB1, PMEPA1

Column: pcbi.1010761.s009.xlsx-Fib_GEMs-V4556
Genes (16): ARFGEF1, RAP2C, OSBPL5, ARNT, RHBDD1, LOXL2, B3GNT2, PTGER4, CCL8, TIA1, MICAL3, NOL4L, HEATR1, ARAP1, EPM2AIP1, LRRC27

Column: pcbi.1010761.s009.xlsx-Fib_GEMs-V4557
Genes (18): TRIM5, ZNF799, MSC, DUSP18, MARCKS, NEK5, SUPT3H, AKAP10, ALG12, AGO2, FUCA1, QTMAN, GPCPD1, HOXB3, UBE3D, NDRG1, NLRP12, WASHC2C

Column: pcbi.1010761.s009.xlsx-Fib_GEMs-V4558
Genes (17): EPG5, MARCO, VPS39, PAQR8, ZNF468, NBPF9, ACAP3, ABHD18, CCL23, ABHD5, TOP2A, RASSF6, CDK6, PPP1R9B, DYRK2, RASGRP1, KDM6B

Column: pcbi.1010761.s009.xlsx-Fib_GEMs-V4559
Genes (16): RIPK2, BCAS4, WWP1, NEU3, USP35, MTF1, AASDH, FBRS, TCFL5, SCX, SS18L1, ZSCAN25, SFR1, FZD3, FGD4, TBCD

Column: pcbi.1010761.s009.xlsx-Fib_GEMs-V4560
Genes (17): TIPE2, USPL1, WWP2, FTL, MALT1, RERE, SHTN1, KLRD1, ATMIN, CES2, F3, VPS13D, CTDP1, LGALS2, MEOX1, PIK3CB, GPR68

Column: pcbi.1010761.s009.xlsx-Fib_GEMs-V4561
Genes (17): RAB3D, PACS1, TRMT13, ATP6V0A2, ZNF324, S100A7, PAQR3, LCN2, ELF4, TMEM120A, FST, REL, EMSY, TTC33, SNAPC4, ETFDH, SLFN12

Column: pcbi.1010761.s009.xlsx-Fib_GEMs-V4562
Genes (17): RUNX2, NBPF9, HDAC9, HERC5, NIBAN1, SUPT3H, S1PR3, TSHZ2, KDM6A, POLR2M, H2AX, HAMP, FOXN2, TUT1, LMOD3, ACACB, CFAP410

Column: pcbi.1010761.s009.xlsx-Fib_GEMs-V4563
Genes (19): PTGS2, DOP1A, DCAKD, SNX18, ZNRF2, HAS1, RCSD1, INO80D, EHMT2, NPC2, PNP, SUSD1, TRIM14, ASPSCR1, RBP5, AGAP4, ZNF500, NAP1L5, ZBTB1

Column: pcbi.1010761.s009.xlsx-Fib_GEMs-V4564
Genes (16): GATAD2A, NPC1, DUSP18, TRIM35, ARID4A, PLXNC1, UBE2Q1, GNG2, KLHDC4, DGKH, ARSB, USP49, ATOSB, POGLUT1, PF4, PHF21A

Column: pcbi.1010761.s009.xlsx-Fib_GEMs-V4565
Genes (18): MDFIC, TTPAL, SPRY1, APH1B, CAPN10, LIMD1, FZD10, GPANK1, ZNF234, ARSD, FOXP4, NCALD, INO80B, SLCO2A1, ZNHIT6, YOD1, BACH1, DGKE

Column: pcbi.1010761.s009.xlsx-Fib_GEMs-V4566
Genes (15): C19orf47, RDH10, SLC39A9, SMAD1, ARAP1, KIAA0930, SLC2A13, MITF, EID3, TXNDC11, RGCC, NEDD9, HIP1, QTGAL, HMBOX1

Column: pcbi.1010761.s009.xlsx-Fib_GEMs-V4567
Genes (17): IREB2, IL7R, EEIG2, HMGB2, SCO2, ATR, AMPD2, ZNF557, SLC24A1, WDR83, C1orf21, ZNF282, RARRES1, NBEAL2, ZNF445, KLHL18, SLC25A40

Column: pcbi.1010761.s009.xlsx-Fib_GEMs-V4568
Genes (18): HEG1, LYL1, MRPL53, TATDN2, MYBL1, ANAPC1, SFT2D2, BTBD9, NIBAN2, ENTPD4, TCEANC2, RBM48, PLPP5, MDFIC, ADAMTS6, PER1, TMEM245, ZNF263

Column: pcbi.1010761.s009.xlsx-Fib_GEMs-V4569
Genes (17): NBPF10, GTF2IRD2B, WDSUB1, DTNBP1, JHY, VWA1, PDE7B, ARHGEF7, GPR68, RGP1, PRR14, RPTOR, SMCO4, PTGES, PABIR3, MLLT3, TTLL3

Column: pcbi.1010761.s009.xlsx-Fib_GEMs-V4570
Genes (18): F2R, SEMA7A, STRIP1, PCYT1A, CLDN5, R3HCC1L, ZNF808, SLC24A1, RRAS2, GPX3, EXOG, TLR5, NAGA, CEP78, GTF3C1, CEP162, PTGIR, GSN

Column: pcbi.1010761.s009.xlsx-Fib_GEMs-V4571
Genes (17): BRSK1, CXCL17, MAST3, ITGAE, CD4, MRI1, TCF7, CCDC57, FOXJ2, NUDCD3, SLC27A3, KRT14, FBXL20, BRCC3, NOTCH1, CCNA2, MLKL

Column: pcbi.1010761.s009.xlsx-Fib_GEMs-V4572
Genes (17): CCNA2, DMTF1, TBC1D10B, TRIM41, PGGT1B, USP49, FURIN, CD302, MAP9, ARHGAP27, CNOT6, GDPD1, CPD, NUP43, MLLT11, IFIT3, SLC16A13

Column: pcbi.1010761.s009.xlsx-Fib_GEMs-V4573
Genes (14): TNPO3, ZNF701, LMTK2, ZBTB24, ZNF117, C1GALT1, CD68, RND3, TNFRSF18, LDB2, UNK, SWSAP1, CDHR3, ZNF780A

Column: pcbi.1010761.s009.xlsx-Fib_GEMs-V4574
Genes (17): NEO1, PANK4, TMEM71, TLR1, MAFK, HAS2, TNFSF12, JHY, CYP1B1, RCN3, PABPC3, COLEC12, FAM117A, MAN2A1, COX7A1, DGLUCY, ZNF654

Column: pcbi.1010761.s009.xlsx-Fib_GEMs-V4575
Genes (16): FNIP2, TM7SF2, SPON1, FCN1, PDP1, GALNT11, LCN2, PMS1, RAD54L2, SLC7A7, ZNF646, SAMD4B, SLC60A2, SMG6, MTMR12, TMEM176B

Column: pcbi.1010761.s009.xlsx-Fib_GEMs-V4576
Genes (19): CD40LG, LIG4, MAP3K3, DGCR2, SLC18B1, FIZ1, CPNE8, IDO1, PITPNC1, TGFBI, EXD3, CDKAL1, AP4E1, CPEB2, PREPL, ZFAT, ZNF570, CSF2, RGP1

Column: pcbi.1010761.s009.xlsx-Fib_GEMs-V4577
Genes (17): SCPEP1, TBXAS1, ATXN1L, PSEN1, MCM5, L3MBTL3, PGGT1B, GPM6B, PLCE1, DSE, TSPAN13, GALC, CEP162, LRRC75A, EID2B, ZNF75D, HENMT1

Column: pcbi.1010761.s009.xlsx-Fib_GEMs-V4578
Genes (17): DAPP1, ARSD, MNDA, IGFLR1, PHF21A, RRAGD, CDKN2C, POLM, RFX3, MANBA, ZDHHC1, TBC1D5, SCN1B, ZSCAN9, MITF, MAP3K11, STAMBPL1

Column: pcbi.1010761.s009.xlsx-Fib_GEMs-V4579
Genes (17): ACTR3B, OSBPL5, MKNK2, TXN, CEP135, ZNF615, IFFO1, LHFPL6, CALML5, NBPF12, TOX, ABTB3, GPBAR1, ZIK1, TMEM131, ZNF333, CCL3L3

Column: pcbi.1010761.s009.xlsx-Fib_GEMs-V4580
Genes (16): ZNF75A, SOBP, SLCO2A1, LYL1, CFB, WASHC1, CLEC14A, CBX7, TACSTD2, RUFY2, ANKMY1, S1PR2, NUAK2, FAM53B, JADE2, LPAR2

Column: pcbi.1010761.s009.xlsx-Fib_GEMs-V4581
Genes (16): SEC24C, TRERF1, ADAM17, SYP, ZFR, JAM2, F8A3, RALGAPB, TBC1D2B, PLPP1, CCDC30, SLF2, PLCG1, ITPR2, PWWP2A, GNL3L

Column: pcbi.1010761.s009.xlsx-Fib_GEMs-V4582
Genes (15): B4GALT5, RAD1, HOXB2, ARK2N, MAP1LC3B2, RFESD, APOBEC3D, CDKN1C, ALDH2, RPS6KC1, RPAP1, ZNF793, DAGLB, GPATCH1, SOX18

Column: pcbi.1010761.s009.xlsx-Fib_GEMs-V4583
Genes (17): NAPEPLD, DDI2, NXPE3, BLTP1, CCDC9, RGS14, DAPK1, KDM1B, CARNMT1, OLFM2, PRELP, EPS8L1, SUGCT, GNGT2, FAM13C, ITFG2, IFIT2

Column: pcbi.1010761.s009.xlsx-Fib_GEMs-V4584
Genes (19): DIS3L2, PSAP, PDZD8, CDYL2, ID3, TNFRSF13C, MPPE1, ANKAR, IRF9, LCN2, TRMT10B, MMRN1, GZMB, BCLAF3, STC1, DDIT3, VPS13C, CA11, CAPN7

Column: pcbi.1010761.s009.xlsx-Fib_GEMs-V4585
Genes (15): PRCD, GPX1, HSD17B7, AMDHD2, PABPC1L, RHEX, GCHFR, BNC2, CTHRC1, MED15, ATG2A, CHMP7, MED29, RAB4B, ST3GAL6

Column: pcbi.1010761.s009.xlsx-Fib_GEMs-V4586
Genes (16): CPA5, SIK3, ZBTB24, CLDN7, NFAT5, PPM1N, ZNF182, COQ10A, TNFRSF10A, NTS, EPHB6, SLC30A4, AP4E1, HSPA1B, KLF8, ZDHHC7

Column: pcbi.1010761.s009.xlsx-Fib_GEMs-V4587
Genes (16): NECAP1, EGR3, ZNF611, ANKRD36C, CXCL2, KDM4B, STEAP1, COL7A1, WDFY3, H6PD, BKGD, SIT1, TPK1, TAPBPL, PAQR3, LRG1

Column: pcbi.1010761.s009.xlsx-Fib_GEMs-V4588
Genes (16): RBM22, HYPK, CDH5, PLEKHA2, PGGHG, LEPR, SOS2, BCO2, MTG1, GDPGP1, DYRK2, ZMYND11, BTN3A1, SMAGP, MTMR3, NBPF11

Column: pcbi.1010761.s009.xlsx-Fib_GEMs-V4589
Genes (17): PGPEP1, PILRA, FGFR1, RNASEL, PLCXD1, SLC2A13, NTHL1, SLC8B1, CNST, SPSB2, GCHFR, HEMK1, EIF2AK3, LYPLAL1, TMEM200A, SORD, ERCC6

Column: pcbi.1010761.s009.xlsx-Fib_GEMs-V4590
Genes (17): SZT2, DTNBP1, SSX2IP, NUP43, RUBCN, TASOR, GPNMB, ABHD14A, LIF, CDK17, ZNF417, MYL11, AP1S3, HIP1, PRKCE, SLC43A2, AMFR

Column: pcbi.1010761.s009.xlsx-Fib_GEMs-V4591
Genes (16): FANCA, PWWP2A, ENO3, SYT5, ARHGEF3, NOMO1, ST6GALNAC3, WAPL, SCAPER, MROH1, CCL4, CST6, LRRC75A, ZBTB34, TPM1, RRAGB

Column: pcbi.1010761.s009.xlsx-Fib_GEMs-V4592
Genes (18): SOX9, ZBTB2, ACKR1, CBLL1, ZNF316, YBEY, KCTD20, RNF169, NOL4L, B3GAT2, CLSTN1, RPS6KA4, HPS3, LZTR1, PLAUR, PCBP3, ABCG1, TCTN3

Column: pcbi.1010761.s009.xlsx-Fib_GEMs-V4593
Genes (15): TOP3A, SLC43A1, ZNF324, BPIFB1, PRKCH, SFXN3, MX2, TBC1D14, ZNF430, EGFL7, ARHGAP27, CEMIP2, KCNMB3, ATF2, THBS1

Column: pcbi.1010761.s009.xlsx-Fib_GEMs-V4594
Genes (17): VMO1, IRAK4, RUNX1T1, KIZ, RECQL, INAFM2, TDP1, RALGDS, NXPE3, TMEM267, PPM1N, NFE2, ZNF12, RHOBTB3, CES1, CIDEB, SMIM43

Column: pcbi.1010761.s009.xlsx-Fib_GEMs-V4595
Genes (15): KMT2C, CHD1L, PDLIM5, MIGA2, SLC25A45, ZDHHC17, CACNA1A, SGMS1, ZNF862, MPRIP, TIE1, POLR2J2, ZNF611, AKAP11, BCL11A

Column: pcbi.1010761.s009.xlsx-Fib_GEMs-V4596
Genes (16): TRIB2, BFSP2, L3MBTL3, IL36G, GFI1, CEP290, PAEP, DXO, PCDH17, B3GNT7, CSKMT, COLEC12, ALKBH6, LRRC17, F13A1, PABIR3

Column: pcbi.1010761.s009.xlsx-Fib_GEMs-V4597
Genes (17): KLF16, WDR76, KANSL1L, AMPD3, IL12RB1, ZNF708, NPIPB5, ANKH, MAP3K3, ZBTB22, PRCP, CCL20, SBNO2, MMP17, BMAL1, PLVAP, GRK5

Column: pcbi.1010761.s009.xlsx-Fib_GEMs-V4598
Genes (17): EDNRB, RSAD1, XPA, TDRD7, ZNF142, DOP1B, PDE6G, ANKRD27, FBXO33, HYPK, CFB, LYRM7, COG8, SLC25A35, SPINT2, ANGPT2, TSLIG2

Column: pcbi.1010761.s009.xlsx-Fib_GEMs-V4599
Genes (15): GRK3, SQLE, ADAMTS2, INO80D, MEI1, PUM2, ZNF736, CAPN7, CTC1, NOTCH4, PTGR3, CCDC174, MCTP1, JMJD6, AFAP1L2

Column: pcbi.1010761.s009.xlsx-Fib_GEMs-V4600
Genes (17): PGAP6, APOLD1, PPOX, TMEM135, SERPINA1, ZNF687, FBXO34, CMIP, NPIPB5, LZTR1, ZNF689, WDTC1, FAM184A, RNASEK, ZC3H12D, INPP4B, MMP17

Column: pcbi.1010761.s009.xlsx-Fib_GEMs-V4601
Genes (18): ACP6, HPS3, GATAD2A, PGF, ZNF284, FHIT, DDIT3, BRSK1, CALML5, CD2, TNFRSF17, ETV6, AGAP2, IGFBP4, NFE2L3, LYRM9, FLVCR2, H1-0

Column: pcbi.1010761.s009.xlsx-Fib_GEMs-V4602
Genes (17): SCRN2, SFN, ERO1A, ZNF514, ZNF699, TIMP3, CNEP1R1, NSF, PSEN1, SELENOO, PTPRE, DMAC2L, ICE2, PIGN, AGTPBP1, LY6G5C, RPS6KA3

Column: pcbi.1010761.s009.xlsx-Fib_GEMs-V4603
Genes (16): NOCT, TTN, FGFR1, USP38, PREX1, CEPT1, VWA5A, MVB12B, ALOX5AP, PTGDS, FBXO11, ESAM, BLK, DMTF1, GDAP2, MPHOSPH9

Column: pcbi.1010761.s009.xlsx-Fib_GEMs-V4604
Genes (16): DUSP10, CUTC, CLEC11A, SFXN3, MPRIP, SECISBP2L, STX1A, RARRES1, PPOX, C17orf67, MTMR10, ZFYVE28, SOS2, ARSA, DENND1B, ZSWIM4

Column: pcbi.1010761.s009.xlsx-Fib_GEMs-V4605
Genes (17): FAM76B, FSAF1, LRRC8D, SP4, TPK1, ZNF568, MXRA5, TUBGCP6, TLR2, SHLD1, FBXO31, C2CD3, NUP214, ENTPD4, FLOT2, APC, ERCC5

Column: pcbi.1010761.s009.xlsx-Fib_GEMs-V4606
Genes (15): PCYT2, SERPINB9, FXYD6, CPLX1, UBOX5, DIPK2A, CYB5R1, ATG16L2, CCR1, SERPINB3, RAB11FIP1, PRKX, FHIP2A, RBM10, LRP3

Column: pcbi.1010761.s009.xlsx-Fib_GEMs-V4607
Genes (18): ABTB3, GSN, CCNY, CDK11B, MOB1B, LMTK1, ACSS2, SLC60A2, PPP4R3B, CXCL13, NRG1, MADD, RNF24, INPP5K, PNPLA6, ZNF317, RIC1, SETBP1

Column: pcbi.1010761.s009.xlsx-Fib_GEMs-V4608
Genes (19): NAAA, LYAR, ZNF398, ZNF487, THAP12, ANKRD27, CCNT1, FOXK1, TRIM14, KLHL17, CLOCK, MIOS, REM2, S100A16, SHISA2, PITPNM1, FGF7, HERC2, FIZ1

Column: pcbi.1010761.s009.xlsx-Fib_GEMs-V4609
Genes (18): ANO9, TRAK2, ULK1, ZNF624, CLEC2D, KANSL2, ZSCAN9, RBMXL1, PEAR1, LRRC27, CD27, MRTFB, CSGALNACT1, SMKR1, PHLDB3, ATG16L2, PLXND1, SCAMP1

Column: pcbi.1010761.s009.xlsx-Fib_GEMs-V4610
Genes (17): DHFR2, MCPH1, ZGLP1, CAMKK2, AGL, CLASP2, VILL, WDR59, ZNF281, BLVRB, TBC1D10B, FAM228B, ZNF320, EP400, ACKR4, ICOS, IPMK

Column: pcbi.1010761.s009.xlsx-Fib_GEMs-V4611
Genes (15): ZDHHC17, AKR1C2, PIKFYVE, GALNT11, FBLN1, STAT4, NAA30, THRA, SEC23A, CEP170, ASS1, MXD1, ARRDC2, TIMP3, SLC35E3

Column: pcbi.1010761.s009.xlsx-Fib_GEMs-V4612
Genes (18): SENP1, FBXO31, SATB1, ETS2, VPS11, SHTN1, KAT8, PPTC7, TRAF6, PRKX, ZNF778, SDC2, HMGCS1, PPIP5K2, SPMIP4, FURIN, MAP3K3, PHACTR4

Column: pcbi.1010761.s009.xlsx-Fib_GEMs-V4613
Genes (17): PRSS23, SYNPO, H2BC21, MRI1, RADX, DSTYK, FBXO21, AMY2B, NADK, PLXNB2, CREB3L2, ZBTB33, MANBA, LFNG, CTSD, SCAMP1, PRR5L

Column: pcbi.1010761.s009.xlsx-Fib_GEMs-V4614
Genes (17): BORCS5, GAS1, TPD52, ZDHHC20, CHKB, TRMT10B, LMNB1, SYT15, FEZ1, ZMYM6, ARRB1, INPP5B, ZNF677, SHISA2, TANGO2, ZSCAN16, E2F5

Column: pcbi.1010761.s009.xlsx-Fib_GEMs-V4615
Genes (15): PYGL, MLKL, CRKL, MCM3, MAD2L1, CEP135, RALGAPA1, ABL2, EXOC6, SCYL3, COL8A1, CXCL6, WDR54, MXRA8, AQP9

Column: pcbi.1010761.s009.xlsx-Fib_GEMs-V4616
Genes (18): PLCG2, SMYD4, BRAF, APH1B, ZRSR2, MMD, GRK5, KRT86, S100A12, UXS1, SLC18B1, RBL1, GNB5, ZNF267, PPP1R3D, ALPK1, NPAT, PDE4A

Column: pcbi.1010761.s009.xlsx-Fib_GEMs-V4617
Genes (14): RCSD1, ATXN7, LMO2, PDLIM3, SIPA1L3, SEC24A, TMEM209, LMOD3, MAN1C1, CWC25, POMC, CDCA7, PARP10, C21orf91

Column: pcbi.1010761.s009.xlsx-Fib_GEMs-V4618
Genes (18): ALDOC, ALDH1A1, GPX2, CEACAM5, SLFN13, TSHZ3, ZNF251, GOLGA8B, DIAPH2, RBM27, FUT4, CDH11, SDE2, ACVRL1, ZNF134, LOXL1, BRPF3, CCR5

Column: pcbi.1010761.s009.xlsx-Fib_GEMs-V4619
Genes (16): SLC25A30, CCDC3, USP18, MGST2, SWT1, IL21R, IL10RA, GPR15LG, RIN2, IDO1, ARMC7, B3GNT2, CXXC1, SLC38A7, TNS2, STRBP

Column: pcbi.1010761.s009.xlsx-Fib_GEMs-V4620
Genes (16): ARMH3, RANBP2, R3HDM1, ZNF726, RGS3, PIK3CD, DIO2, ZFYVE16, CD36, SERPINB5, SLC36A4, ZCWPW1, FAM217B, IL6R, ADAT1, BLOC1S3

Column: pcbi.1010761.s009.xlsx-Fib_GEMs-V4621
Genes (18): SYNGR1, DNAJB4, COL7A1, PAFAH2, ZNF821, PLCB2, ADIRF, DBF4, HELLS, ZSCAN12, ARHGAP18, MCM7, ARSG, MSC, ZNF324, ZSWIM1, SPIB, CYRIA

Column: pcbi.1010761.s009.xlsx-Fib_GEMs-V4622
Genes (15): EPAS1, ZNF830, ATXN2L, GIMAP8, SQLE, CTSS, VPS11, CXCL3, TCP11L2, MAP3K3, MAP1LC3B2, FYCO1, ELMO2, SERP2, CHMP6

Column: pcbi.1010761.s009.xlsx-Fib_GEMs-V4623
Genes (18): CDC20, NBEAL2, SPATA2L, RCBTB2, EMP1, B3GAT2, PRR4, PTGES, LSM14B, ASS1, ZNF124, AGMAT, KLHL27, DNAJC13, N4BP1, POGLUT1, SHC1, SCO2

Column: pcbi.1010761.s009.xlsx-Fib_GEMs-V4624
Genes (17): ZBTB37, PLXNA3, ELMO1, TMEM140, CACNA2D3, NBPF3, AGO4, AHR, EIF4E3, JARID2, MZF1, GHRL, RFX7, USP36, FLCN, NSUN6, INAFM2

Column: pcbi.1010761.s009.xlsx-Fib_GEMs-V4625
Genes (18): MCEMP1, ATE1, TMEM87B, SETDB1, NINL, KIF22, NAPEPLD, C17orf67, MYBL2, TEPSIN, ADAM15, LFNG, GRAP2, HSPG2, DHX37, SLC16A3, GTPBP1, BLOC1S3

Column: pcbi.1010761.s009.xlsx-Fib_GEMs-V4626
Genes (16): PCBP3, TGFBR1, JDP2, BASP1, SCN9A, ADA2, ZNF395, SQLE, SMAD4, PAQR7, ZBED6, RNF144B, RELT, DNMT3A, MNMIP1, ATG2B

Column: pcbi.1010761.s009.xlsx-Fib_GEMs-V4627
Genes (16): WDR6, IKBKE, PLPP3, GATAD1, MMP11, CXCL14, GNG2, ZNF784, DDI2, LAMA3, ZBTB32, TIPE1, QTGAL, PI4KA, CDH13, HFE

Column: pcbi.1010761.s009.xlsx-Fib_GEMs-V4628
Genes (17): RAB12, NPHP3, RESF1, DENND2D, ALDOC, CTSK, NCAM1, HUWE1, LRP1, INPP5F, EGFL7, IRAG1, EFR3A, CTSC, LCN2, MICA, C1orf21

Column: pcbi.1010761.s009.xlsx-Fib_GEMs-V4629
Genes (16): BBIP1, WWTR1, MSL1, LARP4B, LRRK2, C19orf47, AKT2, TMCC1, FKBP11, ATMIN, ATXN7L2, SLC11A1, SLF2, ZZEF1, FHL3, KRT16

Column: pcbi.1010761.s009.xlsx-Fib_GEMs-V4630
Genes (17): DENND6A, FHIP2A, TAS2R4, CCDC88B, CAPN10, IL1R1, PLXNB2, PER1, HGSNAT, ARFGEF1, MCM3AP, SNAP47, OPN3, RASSF6, PTPN22, C12orf60, LCORL

Column: pcbi.1010761.s009.xlsx-Fib_GEMs-V4631
Genes (19): TSPAN13, CPE, ABCA7, SYT15, SENP7, ITPR2, TRUB1, ZSCAN18, LGALS3, OCEL1, KDM4C, DLG4, SLC25A42, SDR16C5, GRB10, PPP1R3B, PRR12, ZSCAN16, PHKA2

Column: pcbi.1010761.s009.xlsx-Fib_GEMs-V4632
Genes (16): ZNF25, OPRL1, ZBTB2, IGSF22, RUBCNL, FBXO38, FAM221A, PARP4, MDC1, ZNF439, CST1, TPCN1, GPALPP1, ZNF761, SLC30A1, PRMT7

Column: pcbi.1010761.s009.xlsx-Fib_GEMs-V4633
Genes (15): TRIOBP, SHISA2, ZNF75A, ZNF217, ADAMDEC1, NR1D2, SCYL2, MTM1, CPNE7, MCAM, UBR4, KCTD18, PRCD, UNC13D, GPBAR1

Column: pcbi.1010761.s009.xlsx-Fib_GEMs-V4634
Genes (18): SNAPC4, ABHD15, SERPINA1, TIMP2, PIGB, LRRC8D, TRMT2B, ANTXR2, SPTSSB, INSR, ZNF277, SZT2, MPHOSPH9, DCAF8, DAAM1, CCNT2, OLFM2, HIPK2

Column: pcbi.1010761.s009.xlsx-Fib_GEMs-V4635
Genes (18): LEAP2, ZNF282, NUAK1, BBS9, FZD3, SETD1B, KLHL18, RASSF6, PLEKHA2, FHOD1, AP5Z1, UBE2S, GSR, RAB13, GSTP1, SAP25, PDE2A, PLEKHM1

Column: pcbi.1010761.s009.xlsx-Fib_GEMs-V4636
Genes (19): POLR3E, CDK17, TRABD2A, TRAPPC14, HERC2, OTUD7B, SLC31A2, TSLIG3C, LETM2, FRMD8, TRIB2, PTHLH, FGD3, SDE2, BRD3, ZNF701, LIMK1, G0S2, ZNF287

Column: pcbi.1010761.s009.xlsx-Fib_GEMs-V4637
Genes (15): ZMIZ1, PTPRN2, MKNK1, APBB3, TTYH3, MON1B, BLTP1, FAM117B, SCLT1, PASK, VPS13D, SLC12A6, SCPEP1, SPON1, HEG1

Column: pcbi.1010761.s009.xlsx-Fib_GEMs-V4638
Genes (18): SH2D3C, CAPG, DNASE1, SEMA6B, DDX19A, PRCD, KLHL6, ADA2, CYP4V2, OAF, ABHD17A, DUSP23, CARNS1, MAVS, SEMA6A, GASK1B, VTI1A, PYROXD2

Column: pcbi.1010761.s009.xlsx-Fib_GEMs-V4639
Genes (16): VWF, ZNF439, CYSLTR2, HS3ST3B1, TSC2, UCHL1, PIKFYVE, DSC2, HPS4, CHI3L1, RAB11FIP2, HEXIM1, PPP1R12C, GDAP2, HMGCR, TREM1

Column: pcbi.1010761.s009.xlsx-Fib_GEMs-V4640
Genes (16): CLASP1, MOB1B, AGFG1, RNPC3, CNEP1R1, SPRR2D, BTK, NBEAL2, EXOC3, MIGA1, DLG1, SLC10A7, LY6K, HSD11B1, ZFHX3, TUBB2B

Column: pcbi.1010761.s009.xlsx-Fib_GEMs-V4641
Genes (16): NIPAL3, MAP3K1, NFKBID, FNIP2, FUCA1, NOMO1, TBL1X, TBC1D14, NRDE2, GARRE1, ETV7, ZDHHC2, GDF15, RBM43, LZTR1, TUBGCP5
